Source: Rummagene, which extracts columns of genes from supplementary tables. Genes are given as human symbols even where the study used another organism, and not in the table's order.

Genes (10): EIF2AK3 FAS HSPA5 LIPE LPL MFN2 OPA1 PYGM SCD SREBF1
Column: 42995_2025_324_MOESM1_ESM.docx-3-Primer_name

Paper: PMC12662973
